Gene lists read by software from the paper's tables and supplementary files (Rummagene). Names were converted to human gene symbols, whatever the organism studied; row order is not kept.

Genes (5): C6orf47 CLIC1 GPANK1 MSH5 BAG6
Column: v1.xml-Table_4-Unnamed_0

Paper: PMC13663039
